Paper: PMC3702380
Gene lists read by software from the paper's tables and supplementary files (Rummagene). Names were converted to human gene symbols, whatever the organism studied; row order is not kept.

Column: v1.xml-Table_1-Genes
Genes (6): COQ6 ITGA3 LAMB2 MYO1E SCARB2 SMARCAL1
